Source: Rummagene, which extracts columns of genes from supplementary tables. Genes are given as human symbols even where the study used another organism, and not in the table's order.

Genes (20): HDAC2 STRN3 HDAC1 H2AZ2 ACTN4 STAT3 PIN1 MTA2 SF3B1 DHX36 STRAP HCFC1 DHX9 DDX20 TRIM28 USP9X HNRNPU ACAA1 CNOT1 NKRF
Column: 41467_2025_64220_MOESM1_ESM.pdf-43-Unnamed_3

Genes (24): ERH PKN2 PIN1 XRCC5 PPP1R3A NUMA1 YPEL5 USP9X PPP1CB CUL1 SMC1A HCFC1 BIRC6 SMC3 CDC45 KIF11 KNTC1 STAT3 HNRNPU KIF2C DCTN1 CUL4A SMC2 PPP1CA
Column: 41467_2025_64220_MOESM1_ESM.pdf-44-Unnamed_1

Paper: PMC12528421
